Paper: PMC10588317
Gene lists read by software from the paper's tables and supplementary files (Rummagene). Names were converted to human gene symbols, whatever the organism studied; row order is not kept.

Column: IWJ-20-3498-s006.docx-0-Gene_name
Caption: Supplementary Table 1. Primers for qRT‐PCR of DU patient skin tissues  Click here for additional data file
Genes (8): LYN, XDH, GALNT6, KLK6, MMP12, GLDC, RHOH, CFB
